Paper: PMC6107513 (part 1 of 3)
Source: Rummagene, which extracts columns of genes from supplementary tables. Genes are given as human symbols even where the study used another organism, and not in the table's order.

Column: 41467_2018_5728_MOESM11_ESM.xlsx-Primers-Target
Caption: counts of 1211 BRCA and 421 LIHC cases as legacy archive, and using the hg1**9**  Supplementary Data 8
Genes (17): CD36, CXCL12, DOT1L, EGR3, FGFR2, GREB1, HAND1, HMGCS2, ID1, MAP3K3, MMP1, MMP9, NANOG, POU5F1, SOX2, TBX20, TFF1

Column: 41467_2018_5728_MOESM6_ESM.xlsx-Raw_LC-MS-ID
Caption: these genes are involved in pathways important in carcinogenesis (Fig. 3e and Supplementary Data **4**)  Supplementary Data 3
Genes (630): ABCE1, ABCF1, ACAA1, ACAT1, ACBD3, ACLY, ACSL3, ACSL4, ACTB, ACTG1, ACTN1, ACTN4, ADAM9, ADK, ADRM1, AFAP1, AGFG1, AGRN, AHCY, AIFM1, AKAP8, AKAP9, ALCAM, ALDH2, ALDOA, ALDOC, ALYREF, ANXA1, ANXA11, ANXA2, ANXA3, ANXA4, ANXA5, ANXA6, ANXA7, AP2A1, AP2B1, APEX1, APMAP, APOO, AQR, ARAF, ARCN1, ARF1, ARF4, ARPC2, ARPC3, ARPC4, ARPC5, ASPH, ASPM, ATP5MK, ATP5PD, ATP5PO, ATP6V0A1, AZGP1, BAG2, BAG3, BAG6, BASP1, BCAP31, BCOR, BLMH, BMI1, BMP2K, BPNT1, BUB3, BUD13, C1QBP, C6orf58, CALD1, CALR, CALU, CAND1, CAP1, CAPG, CAPZB, CASP3, CAV1, CAVIN1, CAVIN2, CBR1, CBX2, CBX4, CBX8, CCN1, CCT6A, CD44, CD55, CD59, CDC37, CDC42, CDC5L, CISD1, CKAP4, CKAP5, CLDN1, CLIC1, CLIC4, CLINT1, CLMN, CMC2, CNBP, CNDP2, CNN2, CNN3, CNOT1, COPA, COPB1, COPB2, COTL1, CPEB4, CPNE1, CPNE3, CPSF1, CPSF4, CPT1A, CSDE1, CSE1L, CSNK2B, CSRP1, CTSA, CUL4B, CYB5A, CYCS, DAB2, DBNL, DCAF7, DCD, DCTN1, DCTN2, DDAH1, DDB1, DDX1, DDX17, DDX21, DDX3X, DDX41, DDX5, DDX6, DEK, DENR, DHX15, DHX35, DHX9, DKC1, DLD, DMBT1, DNM2, DNMT1, DOCK7, DPP3, DSC1, DSG1, DSG2, DUT, ECPAS, EDF1, EEA1, EEF1B2, EEF1D, EEF1G, EEF2, EFHD2, EGFR, EHD1, EHD2, EIF3A, EIF3B, EIF3C, EIF3D, EIF3E, EIF3F, EIF3G, EIF3H, EIF3I, EIF3L, EIF3M, ELOB, EMD, EPHA2, EPN1, EPPK1, ERH, ERO1A, ERP29, ESRP2, ESYT1, ETFA, EWSR1, EXPH5, FABP5, FAF2, FAS, FBRS, FCHO2, FEN1, FKBP3, FKBP4, FLII, FLNA, FLNB, FLNC, FLOT1, FLOT2, FMNL2, FOLR1, FSCN1, FUBP1, FUBP3, FUS, FXR1, FXR2, G3BP1, G6PD, GAN, GANAB, GATA3, GCN1, GFPT1, GIPC1, GNAI2, GNAS, GPRC5A, GSDMA, GSTM3, GSTO1, GSTP1, HADHA, HCFC1, HDAC1, HDAC2, HDGF, HEBP1, HGS, HK1, HK2, HMGB1, HMGB2, HNRNPC, HNRNPD, HNRNPF, HNRNPK, HNRNPL, HNRNPM, HNRNPR, HNRNPU, HPRT1, HSD17B10, HSPA5, HSPA9, HSPB1, HSPB8, HUWE1, HYOU1, ICAM1, IGLL5, IKBIP, ILF2, ILF3, IMPA1, IPO5, IPO7, ITPR3, ITPRID2, JCHAIN, KANK1, KCTD3, KDM2B, KHSRP, KIAA1217, KIF11, KIF2C, KIF5B, KLC1, KPNB1, KRI1, KRT13, KRT15, KRT19, KRT35, KRT36, KRT8, KRT82, KRT83, KRT84, KRT85, KTN1, LAMB3, LAMP1, LASP1, LCN1, LDHA, LDHB, LETM1, LIMA1, LMNA, LMNB1, LMNB2, LMO7, LUC7L, LUZP1, LYAR, LZTS2, MACF1, MANF, MAP1B, MAP2, MAP4, MAP7, MARK2, MATR3, MAVS, MBOAT7, MCAM, MCM7, MCTS1, MED12, MGP, MGST1, MGST3, MIB1, MIF, MISP, MOGS, MPRIP, MT-CO2, MT-CYB, MT1X, MTCH2, MTDH, MTPN, MTX2, MTX3, MUC1, MVP, MYADM, MYDGF, MYH10, MYH14, MYH9, MYL6, MYO19, MYO1B, MYO1C, MYO1D, MYO1E, MYO5A, MYO5B, MYO5C, MYO6, MYOF, NAMPT, NASP, NCEH1, NEFM, NEXN, NFAT5, NIT2, NME1, NME2, NOLC1, NONO, NPM1, NRDC, NSF, NSUN2, NUDC, NUDT5, NUMA1, NUP93, OAT, OLA1, OTUB1, OXSR1, P3H1, P4HB, PA2G4, PABPC1, PAFAH1B1, PAK2, PALLD, PALM2AKAP2, PARK7, PARP1, PAWR, PCBP1, PCBP2, PCGF1, PCGF2, PCGF3, PCGF6, PCM1, PCNA, PDCD5, PDCD6, PDIA3, PDIA4, PDIA6, PEBP1, PEPD, PFDN2, PGAM1, PGK1, PGM1, PGM2, PHB1, PHB2, PHC1, PHC2, PHC3, PHGDH, PIGR, PIP, PKP1, PKP2, PKP3, PKP4, PLCB3, PLEC, PLIN3, PLOD3, PLP2, PNPT1, PODXL, POF1B, POLDIP3, POTEE, PPIA, PPIB, PPM1G, PPP1CA, PPP1CB, PPP1R12A, PPP1R13L, PPP1R3A, PPP2R1A, PPP6R3, PPT1, PRDX1, PRDX2, PRDX3, PRDX6, PREP, PRKDC, PRMT1, PRPF19, PRPS1, PSMD1, PSMD2, PSMD3, PSMD6, PSME1, PSME2, PSME3, PTBP1, PTMA, PUF60, PYGB, PYGL, RAB18, RAB1A, RAB1B, RAB21, RAB2A, RAB5C, RAB6B, RAB7A, RAC1, RACK1, RAF1, RAI14, RALA, RAN, RBBP4, RBM14, RBM25, RBM39, RBMX, RCC1, RCC2, RCN1, RCN2, REPS1, RFTN1, RGS11, RHOA, RHOT2, RING1, RMDN3, RP9, RPL14, RPN1, RPN2, RRAS2, RRBP1, RTCB, RTN4, RYBP, SAFB, SAMM50, SARNP, SART3, SCFD1, SCMH1, SCRIB, SCRN1, SDHA, SEC13, SEPTIN7, SEPTIN9, SET, SF3A1, SF3B1, SF3B2, SF3B3, SFPQ, SIPA1, SLTM, SMC2, SMC3, SMC4, SMG7, SMTN, SMU1, SND1, SNRPA, SNRPD2, SNRPD3, SNW1, SON, SPAG1, SPAG9, SPICE1, SPTBN1, SRC, SRP68, SRP72, SRPK1, SRPRA, SRPRB, SRRT, SRSF1, SRSF2, SRSF6, SRSF7, SSBP1, SSRP1, STAT3, STIP1, STK10, STMN1, STRAP, SUGP2, SUMO2, SUN1, SVIL, SYK, SYNC, SYNE3, SYNPO, TF, TFG, TFRC, TGM1, TGM2, TGM3, THOP1, THSD4, TIMM44, TIMM50, TJP2, TKT, TLN1, TMOD3, TNPO1, TOM1, TOMM22, TOMM40, TOP1, TP53BP2, TPD52L2, TPM3, TPM4, TPR, TRAP1, TRIM21, TRIM28, TRIP10, TRPM4, TRPS1, TUFM, TWF1, TXNRD1, TYRP1, U2AF1, U2AF2, UACA, UAP1, UBA1, UBA6, UBE2N, UCHL3, UPF1, UQCRB, UQCRC1, UQCRC2, USO1, USP9X, VAPA, VASP, VAT1, VBP1, VDAC1, VDAC2, VDAC3, VPS35, WDR1, WDR44, XAB2, XPO1, XPOT, XRCC5, XRCC6, XRN2, YAF2, YAP1, ZFR, ZPR1, ZYX

Column: 41467_2018_5728_MOESM5_ESM.xlsx-Super-enhancer_target_genes-MCF10A
Caption: assembled, and have distinct biological functions in regulating stem cell pluripotency, differentiation, and tissue homeostasis**3**  Supplementary Data 2
Genes (558): A4GALT, ABCA7, ABCC2, ABHD6, ABHD8, ACBD6, ACTMAP, ACTN4, ADAT3, ADGRA3, ADORA2B, ADRB2, AEN, AFG1L, AGFG2, AHDC1, AHNAK2, AKAP10, AKAP8, ALG12, ALX3, ANAPC2, ANKMY2, ANKRD34A, ANKRD40, ANKRD9, ANO8, ANPEP, AP1S1, AQP3, ARHGAP1, ARL4D, ARNT2, ARPIN-AP3S2, ARRDC3, ASB16, AVPI1, B3GNT5, B4GALT1, B4GALT5, B9D2, BAG3, BAK1, BCL3, BCL9L, BHLHE40, BICDL1, BICRA, BLID, BLOC1S6, BORCS6, BTBD2, BTG1, C15orf62, C17orf107, C19orf33, C1orf74, C2orf76, C3, C8orf76, CA11, CAMK1G, CARD19, CASTOR1, CAT, CBARP, CCDC15, CCDC57, CCDC78, CCDC85B, CCDC88B, CCSAP, CD7, CD9, CDC42BPG, CDC42EP4, CDPF1, CELSR1, CELSR2, CENPB, CHAF1A, CHMP6, CHPT1, CHST3, CIMAP1B, CIPC, CLBA1, CLDN4, CLK4, CLMB, CLMP, CNOT12, COL7A1, COMTD1, COX7A1, CPSF1, CPSF3, CRAMP1, CREB3, CRIM1, CRKL, CRTC2, CSTB, CTSD, CXCL2, CYB5D1, CYSRT1, DBP, DCPS, DDA1, DDIT4, DDX59, DENND3, DENND4B, DHRS3, DLG5, DNAJC17, DNAJC5, DNTTIP2, DOLK, DPF2, DPM2, DPP9, DRAP1, DUSP1, DUSP7, DVL2, DYM, EEF1G, EFHD2, EFNA5, EHBP1L1, EHD2, EIF1, ELL, EMC3, EPAS1, EPHA2, ERGIC1, ERRFI1, ESRP2, EXOSC4, EXOSC5, EXT1, FAM149B1, FAM174B, FAM174C, FAM216A, FAM91A1, FAT2, FBXL16, FEM1B, FGD6, FKBP10, FOS, FOSL2, FOXK2, FRS3, FTH1, FTL, FXR2, FZD10, GABARAP, GADD45B, GALK1, GALNT15, GAS6, GBA2, GCHFR, GCN1, GDF15, GDPGP1, GFER, GNA15, GNG12, GOLPH3L, GPR108, GPR141, GPRC5A, GPX3, GRK2, GRPEL2, GSK3A, H1-1, H1-2, H2AC4, H2BC3, H3C1, H3C2, H3C3, H4C1, H4C2, HDAC3, HDGFL3, HERC1, HEXIM1, HNRNPA3, HOXA2, HOXA4, HOXA5, HOXA6, HOXA9, HRNR, HS6ST1, HSD17B2, HSF2BP, HSPB1, HYCC2, IER2, IER5, IFNGR1, IFNGR2, IFNK, IFRD2, IL1A, IL1B, IL20RB, INTS10, IQGAP3, IRAK2, IRF1, IRF2BPL, ISCA1, ITGA5, ITGB8, ITPKC, ITPR3, JMJD8, JTB, JUNB, KANK3, KCNK5, KCNK6, KCNN4, KDM6B, KIAA1671, KIFC2, KLF16, KLF3, KLF9, KLHDC10, KRT7, KRT81, KRTCAP2, LAMA5, LAMB1, LAPTM4A, LENEP, LGALS3BP, LGI4, LIX1L, LOXL1, LRP1, LRRC1, LTBP2, LTC4S, MAPK6, MARVELD1, MAST3, MAT2A, MCRIP2, MED29, METAP1D, METRN, METTL27, MIDN, MIEN1, MIGA2, MMP14, MMP24, MOB3A, MOB3B, MROH6, MRPL14, MRPL18, MRPL34, MRPS23, MSL1, MSMP, MT1E, MT2A, MTM1, MTPAP, MTSS2, MYC, MYH9, MYO18A, NAA38, NAB2, NAMPT, NANS, NCLN, NDST2, NDUFB10, NDUFB7, NDUFS6, NDUFS8, NEK9, NFE2L1, NFKBIA, NFKBIE, NIFK, NINJ1, NMT1, NNMT, NOP53, NPRL2, NR1D1, NR2F6, NSMCE1, NUAK2, OCEL1, OPLAH, OPN3, P3H4, PARD6B, PARP10, PDLIM1, PDXK, PEDS1-UBE2V1, PER1, PERP, PEX12, PEX3, PI4KA, PIM3, PLA2G15, PLCD3, PLEKHA2, PLEKHG1, PLEKHG2, PLEKHG3, PLXNA2, PLXNB2, PMM2, PNMA1, PNPLA2, POLB, POLR2E, POLR2I, POLR2L, POLR3D, POLR3GL, POU5F1B, PPIL1, PPL, PPM1J, PPM1N, PPP1R14B, PPP1R9B, PPTC7, PRDX2, PRKCH, PROSER2, PRR5-ARHGAP8, PSMD3, PSPH, PTGES, PXDC1, PXDN, PYGB, PYGO2, RAB14, RAB36, RACK1, RAD18, RAI1, RCOR1, REM2, RETSAT, RFT1, RFX7, RGP1, RHEB, RHOA, RHOF, RHOT2, RIBC2, RIPK4, RNF139, RNF144B, RNF208, RNF215, RNPEP, RPL12, RPL23, RPL23A, RPLP2, RPS2, RPS21, RPS27, RPS6KB2, RPS9, RRP1, RSL1D1, RUVBL2, RWDD2B, RXFP4, S100A10, S100A11, S100A14, S100A16, S100A2, S100A3, S100A6, SCAMP2, SCAMP4, SCNN1B, SDC4, SEMA3F, SENP3, SERPINA3, SERPINE1, SERTAD1, SETD1B, SFN, SFXN2, SH3TC1, SHB, SHROOM2, SIK1, SKI, SLC20A1, SLC25A37, SLC2A1, SLC35E3, SLC35E4, SLC35F2, SLC35F6, SLC45A1, SLC48A1, SLC4A1AP, SLC7A5, SLX4IP, SMG1, SMG9, SNN, SNRNP40, SNRPA, SNX33, SOCS3, SOX15, SOX7, SPC24, SPEN, SPRYD3, SRRM2, SSC4D, SSH3, SSNA1, SSRP1, ST6GALNAC2, STK11, STK11IP, STN1, SULT1E1, SYNGR3, TACSTD2, TARBP1, TASOR2, TBC1D8, TBL1XR1, TBL3, TEAD1, TEAD3, TEKTIP1, TENT5B, TFCP2L1, TGFB1, TGM1, TGM4, THBD, THEM6, THRAP3, TIMP3, TLN1, TMA7, TMED10, TMEM115, TMEM120B, TMEM123, TMEM140, TMEM192, TMEM203, TMEM39B, TMEM52, TMEM88, TNFAIP8L2-SCNM1, TNFRSF10C, TNFRSF1A, TNRC18, TNS4, TONSL, TPRG1, TPRN, TPTEP2-CSNK1E, TPX2, TRAF4, TRAF7, TRIM16, TRIM29, TRIM47, TRIP6, TRIT1, TRNP1, TSPAN15, TUBB4B, TUBG2, TUSC2, TUT1, TXNIP, UBC, UBE2Q1, UBE3C, UBLCP1, UBTD1, ULK4, UNC13D, UQCC2, UQCRC1, URB1, USE1, UTP25, VAC14, VAMP2, VASP, VMP1, VSIR, WBP2, WDR24, WDR43, WDR90, WNT3A, XTBD1, YARS1, YWHAG, ZBTB38, ZBTB42, ZBTB7A, ZC3H11A, ZC3H12A, ZC3H12C, ZC3H3, ZC3H7B, ZDHHC18, ZFP36, ZFP36L2, ZMIZ1, ZNF175, ZNF362, ZNF395, ZNF462, ZNF526, ZNF598, ZNF710, ZRANB1, ZSCAN25, ZSWIM4

Column: 41467_2018_5728_MOESM5_ESM.xlsx-Super-enhancer_target_genes-MDA-MB-231
Caption: assembled, and have distinct biological functions in regulating stem cell pluripotency, differentiation, and tissue homeostasis**3**  Supplementary Data 2
Genes (248): ABHD5, ABRAXAS1, ACVR2B, ADA, ADAMTS12, ADAMTS6, ADM, ADORA2B, AFG2A, AKR1C1, ANKRA2, ANKRD1, ANKRD33B, ANXA3, APBB1IP, ARHGAP18, ARHGAP29, ARSJ, ATAD2, ATP1B1, ATP6V1C1, ATP8B1, BBS10, BCL10, BLID, BNIP3L, C11orf91, C12orf75, CAPZA2, CASTOR1, CAT, CCDC15, CCDC190, CCDC85B, CCN1, CCNA2, CEP350, CFL1, CGRRF1, CHIC2, CHST10, CINP, CLIC6, CLMP, COL4A2, CPOX, CRADD, CRIM1, CTSW, CXCL2, CXCL8, CYP2S1, DAD1, DCBLD2, DDX10, DDX60, DEGS1, DENND3, DNAH5, DNMBP, DNTTIP1, DNTTIP2, DOCK2, DOCK5, DPF2, DRAP1, DRC10, DUSP5, DYNC1H1, E2F7, EAF1, EFNA5, EID3, EIF2B2, EIF3F, ELL2, EML6, EMP1, EPCAM, ERCC6, ERRFI1, EXT1, FAM199X, FAM20C, FAM91A1, FEM1C, FIG4, FJX1, FNTB, FOXQ1, FRMD4A, FSTL1, FZD4, GALNT10, GNG12, GOLPH3L, GPRC5A, GPX3, GRK5, GTF2F2, H4C8, HACD1, HBEGF, HIVEP1, HOXB3, HS3ST1, HUS1B, IFIT2, IL1A, IL1B, IL6, INSYN2B, IRS1, ITGA1, JUN, KATNB1, KCMF1, KIF18A, KIF5B, KIFBP, KLF2, KRR1, KRT7, KRTAP2-3, LAMC1, LGR4, LOXL2, LRRC58, LRRC8C, LTBP2, MACF1, MACIR, MAML2, MAP1B, METAP1D, MICAL2, MIMS2, MMP24, MOAP1, MRC2, MRPL19, MRPS10, MRPS22, MSN, MTCL1, MUS81, MYC, MYH9, NANOS1, NCBP1, NDUFS4, NFE2L1, NGF, NNMT, NOA1, NPAS2, NTN4, NUP160, OAF, OGFRL1, OR10A3, OXNAD1, OXSR1, PAWR, PDLIM1, PFDN1, PFDN4, PHLDA1, PODXL2, POLB, PPM1H, PPTC7, PRICKLE2, PRKCA, PRKCH, PRTG, PTPN14, PYGB, QPCT, RAD18, RBM12B, RBMS2, RGMB, RIGI, RPL22L1, RPRD1B, RRM2, RRP15, RWDD2B, SART3, SBF2, SEC22B, SERTAD2, SERTAD4, SH3BP4, SH3BP5L, SH3RF1, SH3RF2, SH3TC2, SHB, SIK2, SLC17A5, SLC20A1, SLC35A5, SLC41A2, SLC4A1AP, SLU7, SLX4IP, SMURF2, SNAPC1, SNPH, SORCS2, SPCS3, STAT5B, STK17A, SZT2, TACSTD2, TARBP1, TESK1, TIMCC, TIMP2, TMEM123, TMEM158, TMEM170B, TMEM190, TMSB10, TMX1, TNC, TNFRSF11B, TNFRSF21, TNFSF18, TNS4, TPX2, TRAM2, TRIO, TTC32, UBASH3B, UGCG, UNC5CL, VMP1, WDR19, ZBED11, ZC3H12C, ZDHHC18, ZNF217, ZNF358, ZNF672, ZSWIM6

Column: 41467_2018_5728_MOESM5_ESM.xlsx-Super-enhancer_target_genes-T47D
Caption: assembled, and have distinct biological functions in regulating stem cell pluripotency, differentiation, and tissue homeostasis**3**  Supplementary Data 2
Genes (391): ABCC12, ACBD3, ACOT1, ACOT4, ACOX2, ACTN4, ADAT3, AGR3, ALDOC, ALG12, ANAPC2, ANKRD30B, ANXA9, ARF6, ARHGAP15, ARHGAP35, ARHGDIB, ARHGEF17, ARID3C, ARL3, ATAD2, B4GALNT3, BARX2, BCAS1, BCDIN3D, BFSP2, BHLHE40, BICDL2, BLOC1S4, BOLA1, BTBD18, C11orf52, C15orf62, C19orf73, C1orf56, C6orf132, C8G, C9orf152, CACNG4, CAP2, CASC3, CAT, CBR3, CBX4, CBX7, CBX8, CCDC152, CCDC170, CCDC88C, CDC42EP4, CDC6, CDH1, CDK4, CELSR1, CFAP45, CHCHD2, CHERP, CHST14, CIMIP2A, CIPC, CISD3, CITED4, CLBA1, CLDN3, CLDN9, CLIC3, CLIC6, CLPSL1, CNOT6, COMTD1, CRIP1, CRISPLD2, CTR9, CTSD, CYP27B1, CYSRT1, DCPS, DCST2, DIP2B, DLG5, DNAJC17, DNAJC5B, DNTTIP2, DOP1B, DPH1, DPM2, E2F1, ECH1, EEA1, EEF1G, EHBP1L1, EID3, EMP2, EPS8L2, ESCO2, ESRP2, EVL, F11R, FADD, FAM151B, FAM174B, FANCE, FBRS, FBXW5, FCHSD2, FHIP2B, FKBP4, FOXA1, FRAT1, FRAT2, FRMD4A, FSIP1, FTO, FTSJ3, GABPB2, GADD45B, GATD1, GCHFR, GINS2, GJD3, GNAI3, GPR157, GRHL2, GRK2, H1-0, H1-2, H2AC17, H2AC20, H2AC21, H2AC25, H2AC4, H2BC17, H2BC21, H2BC26, H2BC3, H3-4, H3C1, H3C12, H3C2, H3C3, H4C1, H4C2, HEATR1, HEMK1, HES1, HIVEP1, HMGN1, HOXB2, HOXB3, HOXB4, HOXB5, HOXB6, HOXB7, HSCB, HSPB1, IFITM10, IGFBP4, IPMK, IRF2BPL, ISG20L2, ITGA5, JAK1, JUNB, KCNK5, KCTD3, KDM4B, KHDC4, KLF16, KLHL35, KRI1, KRT15, KRT19, KRT7, LAMC1, LAMTOR1, LCN12, LMNB2, LONRF2, LRATD2, LRIG1, LRRC26, LURAP1L, MACROD1, MAFK, MAP1LC3B2, MAP6D1, MCHR1, MED13L, METRNL, METTL2B, MEX3A, MFAP1, MLLT11, MLLT6, MOAP1, MOB1A, MPP7, MREG, MRFAP1L1, MRPL27, MRPS10, MRPS23, MSX2, MYC, NAIF1, NCAM2, NCKAP5L, NDUFB7, NECTIN4, NELFB, NFKBIA, NHERF1, NLGN1, NOCT, NPDC1, NUDT18, NUP160, OAF, OSER1, OVCA2, PA2G4, PADI3, PAK2, PARD6B, PAXX, PCGF2, PEX14, PHF20, PI4KA, PIGS, PIK3C2B, PIM3, PIP, PISD, PLA2G15, PLAAT2, PLEKHA6, PLEKHF2, PLP2, PLXNB2, PNMA1, PNPLA2, POLR2L, PPM1J, PPM1N, PPP1R13B, PPP1R26, PPP1R37, PPP1R3D, PRCC, PRDX2, PREX1, PRPF19, PRR14, PRSS22, PRSS8, PSPH, PTGDS, PXDC1, QTGAL, RAB19, RAB25, RAB6C, RAB8B, RALGAPA2, RASA3, RBM20, RBM22, RBP4, REEP4, REEP5, RESF1, REXO1, RHOB, RHOV, RNASEH2A, RNF11, RNF208, RNF224, RNPEP, ROCK2, RPL10A, RPL7A, RPLP2, RPS10-NUDT3, RPS27, RTN4RL1, RXFP4, S100A10, S100A11, S100P, SAPCD2, SCAMP4, SCGB3A1, SDC4, SELENOH, SERPINA6, SERTAD1, SFXN2, SHB, SHISA8, SIAH2, SIPA1L3, SLC24A3, SLC38A12, SLC40A1, SMARCD2, SNAP29, SNN, SNRNP48, SORL1, SPAG5, SPEN, SPINDOC, SPINK4, SPNS2, SPRYD3, SRCAP, SSH3, SSNA1, ST8SIA6, STC2, STK11, STK32C, SYCP2, SYP, TAF3, TALDO1, TARBP1, TBCD, TBL1XR1, TCEA3, TEAD3, TEKTIP1, TEN1, TENM2, TFAP2C, THBS1, TMEM109, TMEM123, TMEM184A, TMEM203, TMEM210, TMEM229B, TMEM267, TMEM268, TMEM38B, TMEM39B, TMEM45B, TMSB4X, TNFRSF12A, TNS3, TOMM20, TPCN2, TPRN, TPX2, TRIL, TRIM11, TRPC6, TSPAN15, TSPAN31, TTC6, TUBB2B, TUBB4B, TUBGCP6, TYRP1, UAP1L1, UBC, UQCC2, UQCRHL, UST, VASP, VEZF1, VMP1, VPS18, VPS37B, VPS37C, VXN, WAPL, WFIKKN2, WIPI1, WWC3, ZBTB42, ZMIZ1, ZNF217, ZNF296, ZNF532, ZNF552, ZNF587B, ZNF594, ZNRF1

Column: 41467_2018_5728_MOESM4_ESM.xlsx-RING1B_target_genes-iPSC
Caption: potential target genes to the SEs containing RING1B based on proximity and retrieved 561, **2**  Supplementary Data 1
Genes (691): ABCA3, ABCC4, ABRAXAS1, ACOXL, ACVR1B, ADAMTS15, ADCYAP1, ADNP, ADRA1A, AGAP2, AIP, AK2, ALDH1A2, ALKAL1, ALX1, ALX3, ALX4, ANXA2R, AP1S1, AP3B1, AP5Z1, ARHGAP36, ARX, ASCL1, ASCL2, ASTN1, ATG3, ATL3, ATOH8, ATP2A1, ATP6V0B, AUTS2, AVPR1A, B3GNT6, B4GALNT3, BACH2, BAHCC1, BARHL1, BARHL2, BARX1, BARX2, BCL11A, BCL2L11, BCL7B, BHLHE22, BHLHE23, BLOC1S1, BMI1, BMP4, BMP6, BMPR1B, BNC1, BSX, C10orf88, C11orf96, C1QL2, C1QL4, C1orf53, C7orf57, CACNA1G, CBLN1, CBX4, CBX8, CCDC126, CCDC177, CCNJ, CCNO, CDC16, CDC20B, CDH11, CDIP1, CDK5RAP3, CDKN2A, CDKN2B, CDKN2C, CDX2, CELF4, CEP162, CERS6, CHAT, CHRM2, CILP2, CKLF, CKLF-CMTM1, CLVS2, CMSS1, CNPY1, CNTD1, CNTFR, COA3, COA7, COL12A1, COL2A1, COMMD3, COMMD3-BMI1, CPEB1, CPQ, CRHR1, CSMD3, CTSA, CYP1B1, CYP26A1, CYP26B1, CYP26C1, DACH1, DBX1, DCHS2, DDX25, DGKI, DHX40, DIABLO, DIO3, DLL3, DLL4, DLX1, DLX2, DLX3, DLX4, DLX5, DLX6, DMRT1, DMRT3, DMRTA2, DMTN, DNAJC22, DPF3, DRGX, DSC3, DUOX2, DUOXA2, DUSP4, DVL2, E2F6, EBF1, EBF2, EBF3, EBF4, ECEL1, EFNA3, EGR2, EGR3, EIF5A2, ELOVL3, EMX1, EMX2, EN1, EN2, EOMES, EPAS1, EPHA5, EPHX2, EPOP, ERRFI1, ERVMER34-1, ESAM, ESRRG, ESYT3, EVX1, EVX2, EYA4, EZH1, EZR, FAM217B, FAM229A, FBXL8, FERD3L, FEV, FEZF1, FEZF2, FFAR4, FGF17, FGF5, FILIP1L, FLI1, FLNC, FLRT2, FOSL2, FOXA1, FOXA2, FOXB1, FOXB2, FOXC1, FOXC2, FOXD1, FOXD2, FOXE1, FOXF1, FOXF2, FOXG1, FOXI3, FOXL1, FOXL2, FOXL2NB, FOXP4, FOXQ1, FOXRED2, FZD1, FZD2, GAD1, GAD2, GATA2, GATA3, GATA4, GATA5, GATA6, GBX2, GCK, GCM2, GDF6, GDF7, GDNF, GET4, GFI1, GFRA1, GFRA2, GLS2, GMDS, GNAT1, GPC1, GPC2, GPR180, GREM1, GRID1, GRIK1, GRIK3, GRIN2C, GSC, GSX1, GSX2, GUCY1A1, HAND1, HAND2, HCRT, HDAC2, HELT, HES7, HEXA, HHEX, HIC1, HIF3A, HLTF, HLX, HMX1, HMX2, HMX3, HNF1B, HOXA1, HOXA10, HOXA11, HOXA13, HOXA2, HOXA3, HOXA4, HOXA5, HOXA6, HOXA7, HOXA9, HOXB13, HOXB2, HOXB3, HOXB4, HOXB5, HOXB6, HOXB7, HOXB8, HOXB9, HOXC10, HOXC11, HOXC12, HOXC13, HOXC4, HOXC5, HOXC6, HOXC8, HOXC9, HOXD1, HOXD10, HOXD11, HOXD12, HOXD13, HOXD3, HOXD4, HOXD8, HOXD9, HPSE2, HSF2BP, HSF4, IER5L, IGF2, IHH, IKZF3, IL20RA, IL4I1, INSM1, IRAK3, IRF4, IRX1, IRX3, IRX4, IRX5, IRX6, ISL1, ISL2, ISLR2, ISM1, ITGB3, ITPKA, KAT5, KAZALD1, KCNJ14, KCNJ5, KCNK2, KCTD1, KDM3A, KHSRP, KIF27, KIF2A, KLF14, KLHL35, LACTB2, LAMP1, LAMP5, LBX1, LEF1, LEMD3, LGI3, LHX1, LHX2, LHX3, LHX4, LHX5, LHX6, LHX8, LHX9, LINC02210-CRHR1, LIPE, LMX1A, LMX1B, LPL, LRBA, LRIG3, LRP1B, LTBP2, LTK, MAB21L1, MAB21L2, MAFA, MAFB, MAP2K7, MAPK8, MATCAP2, MATN4, MCIDAS, MCOLN1, MDFI, MDGA1, MECOM, MEGF11, MEIOC, MEIS1, MEIS2, MEPCE, METAP1D, MEX3D, MFAP1, MKX, MLF1, MLLT6, MN1, MNX1, MSH5, MSRA, MSX1, MSX2, MT1A, MT1M, MUC4, MXI1, MYOD1, NAGPA, NAPEPLD, NBEA, NBPF1, NBPF20, NBPF9, NCR3LG1, NEFH, NEFL, NEK3, NEURL2, NEUROD1, NEUROD2, NEUROG1, NEUROG2, NEUROG3, NEXMIF, NFIA, NFIB, NFIC, NFIX, NGFR, NKX1-1, NKX2-1, NKX2-2, NKX2-3, NKX2-4, NKX2-5, NKX2-6, NKX2-8, NKX3-2, NKX6-1, NKX6-2, NOG, NOL4, NOS1, NPR3, NPTX1, NPY, NR1D1, NR2E1, NR2F1, NR2F2, NR4A2, NR4A3, NR5A1, NR5A2, NRGN, NRN1, NRXN2, NSD2, NSUN5, NT5DC1, NTN1, NTN4, NTNG2, NXPH1, OLIG1, OLIG2, OLIG3, ONECUT2, ONECUT3, OSR1, OSR2, OTP, OTX1, OTX2, PAX1, PAX2, PAX3, PAX5, PAX6, PAX7, PAX8, PAX9, PBX3, PCDH17, PDE10A, PDE4DIP, PDGFRA, PDX1, PGR, PHF20, PHOX2B, PITX1, PITX2, PKNOX2, PLCL2, PM20D2, PODXL2, POLE4, POU3F1, POU3F2, POU3F3, POU4F1, POU4F2, POU4F3, PPFIA3, PPP1R14C, PPP1R3D, PRAC1, PRAC2, PRDM12, PRDM13, PRDM6, PRDM8, PRKCE, PRKG2, PRLHR, PRLR, PROK2, PROX1, PRPH, PRRT4, PRRX1, PRTG, PTDSS2, PTF1A, PTGR3, PTH1R, PTPMT1, PTPRN2, PTPRS, PURA, PUS3, PXDNL, RAD9A, RAD9B, RAI1, RALYL, RAMAC, RASL10A, RASSF10, RASSF5, RAX, RBFOX3, RBM20, RCSD1, RFC1, RFX4, RGR, RGS14, RGS20, RHBDD1, RHEB, RIBC2, RIMS1, RMP64, RNF130, RNF220, ROBO3, RPA2, RPUSD4, RRP1B, RSPO2, RSRC1, RTN4RL1, RUNX1, RUNX3, SAMD11, SATB2, SAXO5, SCAPER, SCARB1, SCD5, SCN4B, SFMBT2, SGCZ, SGTA, SHH, SHISA8, SHISAL2A, SHOX, SHOX2, SIM1, SIM2, SIRAL1, SIX1, SIX2, SIX3, SIX6, SKOR1, SKOR2, SLC18A3, SLC1A5, SLC29A4, SLC32A1, SLC35A5, SLC6A5, SLC9A3, SLC9A9, SLFN11, SLFN12L, SLIT2, SLITRK5, SMC1B, SOX1, SOX14, SOX17, SOX21, SOX7, SOX9, SP5, SP8, SP9, SPAG6, SPOP, SPTBN4, SRCIN1, SRP19, SSC5D, ST6GALNAC2, STAC2, STAG3, STAT1, STK3, SV2B, SV2C, SYCE2, SYNDIG1, SYT15, TAC1, TAL1, TAOK2, TASOR, TASOR2, TBR1, TBX1, TBX15, TBX18, TBX2, TBX20, TBX3, TBX4, TBX5, TBXT, TCERG1, TCF21, TCHH, TET2, TFAP2A, TFAP2B, TFAP2C, TFAP2D, THOP1, TICAM1, TK2, TLX1, TLX2, TLX3, TMED1, TMEM132E, TMEM255A, TMEM268, TNRC18, TP73, TRH, TRIM36, TRIM67, TRIM7, TRMO, TRPC3, TSPEAR, TSSK3, TTC6, TWIST1, UACA, UBE2Q1, UBE2QL1, ULBP1, ULBP2, UNCX, URAD, URM1, USP14, VAX1, VAX2, VGLL2, VPS29, VSTM2B, VSX2, VWC2, WBP2NL, WDR36, WDR76, WLS, WNT1, WNT10A, WNT10B, WNT2B, WNT5A, WNT6, WRAP73, WT1, XKR9, YAF2, ZBTB10, ZCCHC7, ZCWPW1, ZEB1, ZEB2, ZFHX3, ZFP30, ZFR2, ZFYVE27, ZIC1, ZIC4, ZMAT1, ZMAT4, ZNF467, ZNF503, ZNF703
